Source: Rummagene, which extracts columns of genes from supplementary tables. Genes are given as human symbols even where the study used another organism, and not in the table's order.

Genes (19): TIMM8A RPL30 NOP58 PSMC4 ENG WDR43 RPL28 NOP56 RPS2 TRPC5 RPL5 RPS12 RPS5 UTP15 SNU13 TPI1 RRP12 RPS15 RPL38
Column: Table4.XLSX-Gene_pairs-GAL10
Caption: we checked the 41 gene pairs shared in all three CRnets (top 5‰ Table **S4**)  Detailed list of the identified top co-regulated 41 gene pairs  Click here for additional data file

Genes (14): RPL28 RPL32 ABCC8 PNO1 RPL38 RPL30 DUSP11 RPL10 NOP56 RPS12 RPS15 CD1A RNF144A DKC1
Column: Table4.XLSX-Gene_pairs-GAL1
Caption: we checked the 41 gene pairs shared in all three CRnets (top 5‰ Table **S4**)  Detailed list of the identified top co-regulated 41 gene pairs  Click here for additional data file

Paper: PMC4916787
